Source: Rummagene, which extracts columns of genes from supplementary tables. Genes are given as human symbols even where the study used another organism, and not in the table's order.

Genes (5): ARHGAP24, SCN10A, SCN5A, SLC8A1, SOX5
Column: v1.xml-Table_2-Locus; v1.xml-Table_5-Locus

Genes (6): ARHGAP24, ID2, SCN10A, SCN5A, SLC8A1, SOX5
Column: v1.xml-Table_3-Locus

Paper: PMC6946379
